Paper: PMC6472488
Gene lists read by software from the paper's tables and supplementary files (Rummagene). Names were converted to human gene symbols, whatever the organism studied; row order is not kept.

Column: v1.xml-Table_4-Protease_Inhibitor
Genes (11): MMP13, MMP9, MMP28, MMP10, MMP2, MMP26, MMP12, MMP3, MMP20, MMP7, MMP8
